Gene lists read by software from the paper's tables and supplementary files (Rummagene). Names were converted to human gene symbols, whatever the organism studied; row order is not kept.

Genes (952): AAK1, ABCB8, ABHD10, ABHD14B, ABI2, ABLIM2, ABR, ABRAXAS2, ACAN, ACAT2, ACLY, ACO2, ACOT7, ACOT9, ACSL1, ACTN1, ACTN2, ACTN4, ACTR1B, ACTR3, ACTR3B, ADAM11, ADAM22, ADCYAP1R1, ADD2, ADD3, ADH5, ADIRF, AFG3L2, AGAP2, AGK, AGRN, AHCY, AHCYL1, AHNAK, AIFM1, AIP, AK1, AKR1A1, AKR1B1, AKR1C1, AKR1C3, AKR7A2, ALAD, ALDH1A1, ALDH1L1, ALDH3A2, ALDH9A1, AMPD2, ANK2, ANKFY1, ANKS1B, ANXA1, ANXA2, ANXA3, ANXA4, ANXA5, AP2A1, AP2A2, AP2B1, AP2M1, AP3B2, AP3D1, AP3M2, APOD, APOE, APOO, APOOL, APP, APRT, ARF5, ARFGAP1, ARFGAP2, ARFIP1, ARHGAP1, ARHGAP23, ARHGAP26, ARHGAP5, ARHGDIA, ARHGEF2, ARL1, ARL6IP1, ARL8B, ARPC5, ARRB1, ATAD1, ATAT1, ATG3, ATG9A, ATIC, ATL1, ATP12A, ATP1A2, ATP1A3, ATP1B1, ATP2A2, ATP2B2, ATP2B4, ATP5F1A, ATP5F1B, ATP5MK, ATP5PD, ATP5PF, ATP5PO, ATP6V0A1, ATP6V0D1, ATP6V1A, ATP6V1B2, ATP6V1C1, ATP6V1D, ATP6V1F, ATP6V1G2, ATP6V1H, ATP8A1, ATP9A, AVL9, B2M, B4GAT1, BAG3, BAIAP2, BASP1, BCAT1, BCL2L2, BDH1, BDH2, BLVRA, BLVRB, BSCL2, BSN, C1QBP, C1QC, C2CD2, C2CD4C, C3, C4A, C4B, CA2, CA4, CACNA2D1, CADM1, CADM2, CADM3, CADPS, CALB2, CALR, CAMK2A, CAMK2G, CANX, CAP2, CAPG, CAPN1, CAPN2, CAPNS1, CAPS, CAPZA2, CARMIL2, CASKIN1, CAT, CBR3, CCDC136, CCK, CCNY, CCT8, CD200, CD44, CD47, CD99, CDC42, CDC50A, CDH13, CDKN1B, CELF2, CHCHD3, CHCHD6, CHGA, CISD1, CLASP2, CLCN3, CLCN6, CLIC1, CLIC4, CLTC, CLU, CMAS, CMBL, CMC1, CMPK1, CNDP2, CNN3, CNPY3, CNTN1, COPA, COPB2, COPS4, COPS5, CORO1A, CORO2B, COTL1, COX5A, COX5B, COX6B1, COX7A2, COX7C, COXFA4, CPE, CPLX1, CPLX2, CPNE3, CPNE6, CRACDL, CRIP2, CRMP1, CROCC, CRYL1, CRYM, CSNK1D, CSPG5, CSRP1, CSTB, CTSB, CTSD, CTTN, CUL5, CYC1, CYCS, CYFIP1, CYFIP2, CYRIB, D2HGDH, DARS1, DBI, DBNL, DBT, DCLK1, DCXR, DDAH1, DDAH2, DDX1, DDX17, DDX3X, DGKB, DHRS11, DHX15, DHX9, DIAPH1, DKK3, DLAT, DLD, DLG1, DLG3, DLG4, DMTN, DMXL1, DMXL2, DNAJB2, DNAJB4, DNAJC6, DNM1, DNM1L, DNM3, DPP6, DPYSL3, DPYSL4, DST, DTNA, DUSP3, DYNC1LI1, DYNLT3, ECHS1, EEA1, EEF1A1, EEF2, EFR3B, EGFR, EHD3, EIF2S3, EIF3A, EIF3D, EIF3E, EIF4A1, EIF4A2, EIF5, EIF5B, ELAVL2, ENO1, ENO2, ENSA, EPB41L3, EPDR1, EPHX1, EPN1, EPS15L1, ERLIN2, ERO1A, ESD, ESYT1, ETF1, EVL, EZR, FABP5, FABP7, FAH, FAHD1, FAM162A, FARSA, FARSB, FASN, FBXO2, FDPS, FECH, FGF1, FHL1, FKBP4, FSD1, FTL, FXYD1, FXYD6, G6PD, GAA, GABARAP, GABARAPL1, GABBR1, GABRA1, GABRB2, GAK, GAP43, GAPDH, GAPVD1, GAS7, GATM, GCDH, GDA, GDAP1, GET3, GFAP, GGT7, GJA1, GJB6, GK, GLO1, GLOD4, GLS, GLUD1, GMPR, GMPR2, GNA11, GNA13, GNAI1, GNAI2, GNAO1, GNAQ, GNAZ, GNB5, GNG12, GNG4, GNL1, GNPDA1, GPD1, GPHN, GPI, GPM6B, GPR158, GPR37L1, GPRIN1, GPX1, GRB2, GRHPR, GRIA2, GRIA3, GRM3, GSK3A, GSK3B, GSN, GSTM2, GSTP1, GSTZ1, GUCY1A2, GUCY1B1, GYG1, H1-0, H1-4, H2AC19, H2AX, H2AZ2, H2BC14, H3-3B, H3-7, H4C1, HACD3, HAPLN2, HBG2, HDHD2, HEBP2, HEPACAM, HGS, HINT2, HK1, HLA-A, HMGB1, HMOX2, HNRNPA1, HNRNPA2B1, HNRNPC, HNRNPH1, HNRNPH3, HNRNPK, HNRNPM, HNRNPR, HNRNPU, HOMER1, HOPX, HP1BP3, HPCA, HPCAL1, HPRT1, HRAS, HSD17B12, HSP90AA1, HSP90AB1, HSPA1B, HSPA2, HSPA4L, HSPA5, HSPB1, HSPB6, HSPB8, HSPD1, HYCC2, IARS1, IARS2, IDH1, IDH2, IDH3B, IDH3G, IGLON5, ILF3, IMMT, IMPA1, IQGAP1, IQSEC2, IRGQ, ISCU, ITCH, ITGB1, ITGB8, ITM2B, ITPKB, JPT1, KATNAL2, KCNA1, KCTD12, KIAA0513, KIF21A, KIF5C, KLC2, KPNA3, KPNB1, KRAS, KRT1, KRT9, LAMA5, LAMC1, LAMTOR2, LANCL1, LCMT1, LDHB, LETM1, LGALS1, LGALS3, LGALSL, LGI4, LHPP, LIN7C, LINGO1, LLGL1, LMBRD2, LMNA, LMNB2, LRP1, LRPPRC, LRRC40, LRRC57, LSAMP, LSM8, LTA4H, LYNX1, MACROD1, MACROH2A1, MAL2, MAN2C1, MAOB, MAP1B, MAP2, MAP2K1, MAP2K2, MAP2K4, MAP2K6, MAP7D1, MAPK1, MAPK15, MAPK3, MAPRE1, MAPRE3, MARK1, MBOAT7, MDH1, MDH2, ME3, MECP2, MFN1, MGLL, MGST3, MICOS10, MIX23, MKKS, MLC1, MOB1A, MOB4, MPC1, MSN, MT-ATP8, MT-CO2, MT-ND3, MT-ND4, MTAP, MTCH2, MTHFD1, MTMR1, MTX1, MTX2, MYH9, MYL12A, MYL3, MYO1C, MYO5A, NADK2, NAGK, NAMPT, NAPG, NARS1, NAXD, NCALD, NCAN, NCDN, NCKIPSD, NDRG2, NDRG4, NDUFA10, NDUFA11, NDUFA12, NDUFA2, NDUFA3, NDUFA5, NDUFA6, NDUFA7, NDUFA8, NDUFA9, NDUFB10, NDUFB11, NDUFB4, NDUFB5, NDUFB8, NDUFB9, NDUFC2, NDUFS1, NDUFS2, NDUFS3, NDUFS4, NDUFS5, NDUFS6, NDUFS7, NDUFS8, NDUFV1, NDUFV2, NECAB1, NECAB2, NECAP1, NECTIN1, NEFH, NEFL, NEFM, NFS1, NGEF, NHERF1, NIPSNAP1, NME2, NNT, NONO, NPC2, NPEPPS, NPTX1, NPTXR, NRBP1, NRCAM, NRN1, NRXN1, NT5DC3, NTM, NTRK3, NUCKS1, NUCLEOLIN, NUDC, NUDCD2, NUDT14, NUMBL, NUTF2, OGDH, OGDHL, OLFM1, OPA1, OPALIN, OPCML, OTUB1, OXR1, P2RX7, PACSIN1, PACSIN2, PADI2, PAFAH1B3, PAICS, PAK1, PALM, PALM2AKAP2, PARK7, PARVA, PBXIP1, PCDH1, PCDH9, PCLO, PCMT1, PCP4, PCSK1, PDCD6IP, PDE2A, PDHA1, PDHB, PDHX, PDIA3, PDK3, PDLIM5, PEA15, PEPD, PFKP, PFN1, PFN2, PGAM2, PGD, PGK1, PGLS, PGM1, PGM2, PGM2L1, PGM3, PHACTR1, PHB1, PHGDH, PHYHD1, PICK1, PIP5K1C, PITPNB, PITPNC1, PKIA, PKM, PLCB1, PLCD1, PLCD3, PLCL2, PLEC, PLLP, PLPBP, PLSCR4, PLXNA1, PLXNA4, PLXNB1, PLXNB2, PMPCA, PNPO, POTEE, PPIA, PPIB, PPID, PPME1, PPP1CB, PPP1R1B, PPP1R2, PPP1R7, PPP1R9A, PPP1R9B, PPP2CB, PPP2R1A, PPP2R5D, PPP3CB, PPP5C, PPT1, PRDX1, PRDX2, PRDX6, PREP, PREPL, PRKAB2, PRKACA, PRKAR1B, PRKCA, PRKCE, PRKCG, PRKRA, PRMT1, PRNP, PRPF8, PRRT2, PSAT1, PSD3, PSMA1, PSMA3, PSMA4, PSMA5, PSMA6, PSMA7, PSMB1, PSMB2, PSMB5, PSMC6, PSMD1, PSMD14, PSMD3, PSMD4, PSME1, PTBP1, PTBP2, PTGDS, PTGR1, PTGR2, PTK2B, PTRHD1, PURA, PYGB, QDPR, RAB18, RAB27B, RAB2B, RAB35, RAB3A, RAB6B, RABEP1, RAC1, RALA, RALY, RANGAP1, RASGRF1, RBBP4, RBBP7, RETREG2, RGS7, RHOB, RIDA, RNH1, RNPS1, RPH3A, RPL6, RPS25, RPS3, RPS6KA2, RTCB, RTN1, RTN3, RTN4, RUVBL1, RUVBL2, S100A11, S100A6, S100B, SACM1L, SAFB, SAMM50, SCAI, SCARB2, SCG2, SCO1, SCO2, SCRN1, SDHA, SDHB, SEC14L2, SEC22B, SELENBP1, SEPTIN10, SEPTIN11, SEPTIN3, SEPTIN5, SEPTIN6, SEPTIN7, SEPTIN9, SERBP1, SERPINB6, SERPINE2, SF3B3, SFPQ, SFXN1, SGIP1, SGTB, SH3BGRL, SH3GL1, SH3GLB2, SIRPA, SIRT2, SLC1A2, SLC25A11, SLC25A18, SLC25A22, SLC25A27, SLC25A3, SLC25A4, SLC25A5, SLC25A6, SLC27A4, SLC2A3, SLC30A3, SLC39A10, SLC4A10, SLC6A17, SLC7A5, SLC9A6, SLK, SMAP1, SMC1A, SNAP25, SNCA, SNCB, SNCG, SNRPA, SNRPB, SNRPD2, SNRPD3, SNTA1, SNTB1, SNX1, SOD2, SORD, SPR, SQSTM1, SRCIN1, SRI, SRSF1, SRSF2, SRSF3, SRSF7, STAM, STAT3, STIP1, STK24, STMN1, STX1A, STX1B, STX4, STX6, STXBP1, STXBP5L, SUCLA2, SUCLG1, SUCLG2, SV2B, SYNGAP1, SYNGR1, SYNJ1, SYNM, SYNPO, SYT1, SYT12, SYT2, SYT7, TAGLN3, TALDO1, TARDBP, TARS1, TBC1D24, TBCA, TBCB, TCEAL3, THY1, TIMM44, TIMM50, TIMM8A, TJP1, TJP2, TKFC, TKT, TLN1, TLN2, TMEM109, TMEM43, TMEM65, TMPO, TNR, TOM1L2, TOMM70, TOP2B, TPD52L1, TPD52L2, TPP1, TPPP, TPPP3, TPT1, TRAP1, TRIM25, TSFM, TSLIG3B, TSPO, TTC7B, TUBA1B, TUBA4A, TUBA8, TUBAL3, TUBB3, TUFM, TXNDC17, UBA1, UBE2D3, UBE2I, UBQLN1, UBQLN2, UBR3, UGP2, UQCR10, UQCRB, UQCRC1, UQCRC2, UQCRFS1, UQCRH, UQCRQ, VAC14, VAT1, VAT1L, VCAN, VCP, VDAC1, VDAC2, VDAC3, VGF, VIM, VPS26A, VPS4A, WARS1, WASF1, WDR13, WDR26, WDR7, WDR77, XPO1, YWHAB, YWHAH, YWHAQ, ZYX
Column: 13073_2023_1206_MOESM3_ESM.xlsx-Supplementary_Excel_File_5a-Supplementary_Excel_File_5a_Proteins_with_significant_abundance_changes_AD_vs_control_from_Johnson_et_al_2020
Caption: based on a rigorous selection process (Additional file 2: Fig. S12a and Additional file **3**)  Additional file 3: Supplementary Excel File 1a. DEPs from 5xFAD versus wild-type tissue comparisons in hippocampus and cortex; DEPs were defined using the “pairwise model”; Supplementary Excel File 1b. Summary of the statistical calculations from Supplementary Excel File 1a; Supplementary Excel File 1c. DEPs in both hippocampal and cortical tissues defined through the “full model”; Supplementary Excel File 2. DEPs that correlate or anticorrelate to Aβ aggregate load in both hippocampal and cortical tissues defined through the “pairwise model”; Supplementary Excel File 3. Identified genes differentially down- or upregulatedin cortex or hippocampus of 5xFAD mice; Supplementary Excel File 4. Results of the Ingenuity Pathway Analyses performed in Figures 3g and 4e; Supplementary Excel File 5a. Proteins with significant abundance changes from Johnson et al. 2020; Supplementary Excel File 5b. Proteins with significant abundance changes from Johnson et al. 2022; Supplementary Excel File 5c. Proteins with significant abundance changes from Johnson et al. 2022; Supplementary Excel File 5d. Proteins with significant abundance changes from Drummond et al. 2022; Supplementary Excel File 6. Numbers of common DEPs in mouse and human datasets; Supplementary Excel File 7. DEPs defined using a “pairwise model” and concomitantly altered both in mouse and human brain tissues from J20, J22 and D22. Supplementary Excel File 8a. The step-by-step selection process to identify the potential AD biomarker Arl8b. Supplementary Excel File 8b. The top 25 Aβ-correlated proteins in mouse hippocampal tissues

Genes (507): AAK1, AAMP, ABCA3, ABCB1, ABCB4, ABCC5, ABLIM1, ABR, ACBD3, ACOX1, ACSS3, ACTN1, ACTN2, ACTN4, ADAM11, ADGRA1, ADGRB2, ADGRG1, ADGRL1, ADSL, AFAP1L2, AFDN, AGPAT1, AGRN, AHCYL1, AIMP2, AKAP5, ALAD, ALG1, ANKIB1, ANKS1B, ANO6, ANP32B, AP1G1, AP2A1, AP2A2, AP2M1, AP3D1, APBB1, APCS, APOE, APP, ARC, ARF5, ARFGAP2, ARHGAP23, ARHGAP44, ARHGEF17, ARHGEF2, ARL6IP4, ARR3, ASAP1, ASPH, ASPNAT, ASTN1, ATG3, ATL1, ATP1A2, ATP1A3, ATP1B2, BAIAP2, BBOX1, BBS7, BBS9, BCAP29, BCAS3, BCKDHB, BCL7A, BMPER, BMPR1A, BNIP3L, BRD4, BRINP1, BRINP2, BRK1, BSG, BTBD9, BTD, C4B, CADM1, CAMSAP1, CASKIN1, CASTOR2, CBR3, CCDC22, CD109, CD44, CD47, CDC42, CDH10, CDH9, CENPP, CHAMP1, CHCHD6, CHML, CIAPIN1, CLCN4, CLCN6, CLDN5, CLIP4, CLSTN3, CLU, CMBL, CNKSR2, COA7, COL11A1, COL25A1, COTL1, CPNE4, CRACDL, CRBN, CRIP2, CSK, CSRP1, CTHRC1, CTNNA2, CTNNB1, CTSD, CTTNBP2, CUL3, CXADR, CYFIP2, CYRIA, DAG1, DBI, DBNL, DCAF6, DDHD1, DDX1, DDX3X, DEK, DENND1A, DGKH, DHRS7B, DIDO1, DIRAS1, DKK3, DLG1, DMXL1, DNM1L, DNM3, DNPEP, DPP6, ECE1, EFNA5, EIF2B2, EIF4G1, ENO3, ENTPD2, EPHA6, EPN1, ERGIC1, EVI5L, FABP7, FAXC, FBXO41, FHL1, FLT1, FRZB, FUNDC2, GFAP, GFRA2, GGA3, GGT5, GIMAP1, GJB6, GLRX, GNA12, GNAI1, GNAI2, GNAL, GNAT3, GNB5, GNG2, GNL1, GOLGA7B, GPC1, GPC4, GPC5, GPM6A, GPM6B, GPNMB, GRIP2, GRM3, GSK3B, GSTP1, GYG2, GYPC, HECW1, HGS, HIBCH, HLA-C, HLA-DRA, HMOX2, HPCA, HSPA8, HSPB1, HSPB8, HTR1A, HTRA1, ICAM1, IFFO2, IGFBP5, IMPDH1, INA, INPP5A, IPO5, IRAG1, IRGQ, ITFG2, ITGA6, ITGAV, ITGAX, ITGB8, ITM2B, ITM2C, ITPR2, ITPRID2, KDELR1, KIF13B, KIF1B, KIF27, KRAS, KRT79, LAMTOR3, LARP4B, LCLAT1, LMCD1, LRP1, LRRC57, LRRC75A, LRRC8B, LRTM2, LSP1, LTF, LY6H, LZTS1, MAD1L1, MAP2K6, MAP3K5, MAP4K3, MAPK8IP3, MARK1, MCU, MDK, MEGF9, MFSD11, MOB4, MOXD1, MPP3, MPST, MRC1, MT2A, MTARC2, MTX2, MYDGF, MYH7B, MYH9, MYO1C, MYO5A, NAGK, NAPA, NAPG, NAV1, NDRG2, NECAP1, NECTIN1, NISCH, NIT1, NNT, NOCT, NPTX2, NRBP1, NRCAM, NRN1, NRXN1, NRXN2, NT5C3A, NTN1, NTN3, NTNG1, NUMB, NXPH1, OLFM1, OLFML3, ORC4, OSBPL3, OSBPL8, OSTM1, PADI2, PAFAH1B3, PAK1, PAK3, PALM, PAWR, PBLD, PBXIP1, PCDH1, PCM1, PCOLCE, PCP4, PDCD6IP, PDE4A, PDLIM4, PDLIM7, PDPR, PEBP1, PECR, PGD, PGM2, PGM2L1, PHF6, PI4K2A, PICALM, PIP5K1A, PIP5K1C, PITPNC1, PKP4, PLCB4, PLCD1, PLCD3, PLCL2, PLEC, PLSCR4, PLXNA1, PLXNA3, PLXNA4, PLXNB1, PMM1, POLR2I, PPAN-P2RY11, PPM1E, PPM1F, PPME1, PPP1CA, PPP2CB, PPP2R1A, PPP2R5A, PPP2R5C, PPP2R5E, PPP6R1, PPT1, PRAF2, PRDX5, PRKAA1, PRKCD, PRKCQ, PRKG1, PRPH, PRPS2, PRPSAP1, PRUNE2, PRXL2A, PSD2, PSD3, PSMB6, PTN, PTPRF, PTRHD1, R3HDM2, RAB14, RAB27A, RAB27B, RAB35, RAB3B, RAB3GAP1, RAB3GAP2, RAB5A, RAC1, RAE1, RALA, RALGAPA1, RAN, RAP1GDS1, RAPGEF2, RAPH1, RARRES2, RASA2, RASAL2, RASSF8, RCHY1, REEP1, REEP5, REL, RELCH, RENBP, RGL1, RGS10, RGS7, RHEB, RHOB, RHOQ, RNF7, ROCK1, RPH3A, RPL6, RPS6KA5, RTN1, RTN3, RTN4, RTN4RL2, RUNDC3A, SACM1L, SAMD14, SAMM50, SAP18, SAT2, SCIN, SCRG1, SDC2, SDC4, SDHB, SDHC, SEMA4D, SEPTIN1, SEPTIN5, SEPTIN7, SERINC1, SFRP1, SH3GLB2, SH3PXD2B, SHISA6, SHISA7, SIRAL1, SIRPA, SLC16A2, SLC1A2, SLC25A11, SLC25A32, SLC2A3, SLC38A2, SLC38A3, SLC39A10, SLC3A2, SLC43A2, SLC7A2, SLC7A5, SLC7A8, SLC8A3, SLIT1, SLIT2, SMAP1, SMOC1, SNAP25, SNAPIN, SNX15, SNX17, SPIRE1, SPOCK1, SPOCK2, SPOCK3, SPON1, SRGAP2, SRSF8, SST, STAU1, STMN3, STX1A, STX1B, STXBP1, SUPT6H, SWAP70, SYNGR3, SYNPO, SYT11, SYT12, SYT7, TAGLN3, TAX1BP3, TBC1D10B, TBL1X, TFG, THY1, TIMM8B, TIMP2, TMEFF2, TMEM121B, TMEM132A, TMEM145, TMEM63C, TNPO3, TNXB, TOM1L2, TP53I11, TP53RK, TPMT, TPP1, TRHDE, TSPAN7, TTL, TUSC3, TXNDC9, UCHL3, UGGT2, VAC14, VDAC3, VGF, VPS25, VPS28, VTA1, WDR13, WNK2, XPO4, YPEL5, YWHAQ, ZDHHC5, ZFYVE21
Column: 13073_2023_1206_MOESM3_ESM.xlsx-Supplementary_Excel_File_5c-Supplementary_Excel_File_5c_Proteins_with_significant_abundance_changes_AsymAD_vs_control_from_Johnson_et_al_2022

Genes (314): A2M, ABI2, ABLIM2, ACADVL, ACSL3, ACTB, ADD1, ADD2, ADD3, AGRN, AIP, AK3, ALDH2, ALDH3A2, ALDH6A1, ANK3, ANXA4, ANXA5, APCS, APMAP, APOE, APOL2, APP, ARFGEF3, ARHGAP26, ARHGEF2, ARL8A, ARL8B, ARRB1, ASAH1, ASS1, ASTN1, ATP1A1, ATP1A3, ATP1B1, ATP2B1, ATP2B3, ATP5PF, ATP8A1, ATP8A2, ATP9A, AZGP1, BCAS3, C1QB, C1QC, C3, C4A, CACNA2D1, CADPS, CAMK1D, CAMKV, CAP2, CAPG, CASP14, CAT, CDK5, CDSN, CFL2, CHCHD6, CHDH, CHMP6, CKAP5, CLCN6, CLIC1, CLIP2, CLSTN1, CLTC, CLU, CNP, COL25A1, CPE, CRTAC1, CRTC1, CRYM, CS, CSDE1, CSE1L, CST3, CTBP1, CTNND2, CTSD, CUL5, CYCS, CYRIA, DBNL, DCD, DCTN2, DDT, DDX39B, DIRAS2, DKK3, DLG2, DLG3, DLG4, DNAJA2, DPYSL4, DSC1, DTNA, DUSP3, EIF4A2, EIF4H, ENO1, EPB41L1, EPB41L2, EPDR1, EPRS1, ERC2, EZR, F8A1, FARP1, FARSA, FTL, FUBP1, GABBR2, GABRB1, GAPDH, GDA, GDAP1L1, GGCT, GLUD1, GNA11, GNAI2, GNAS, GNG3, GNL1, GPC1, GPHN, GPNMB, GPRIN1, GRIA2, GRIN1, GSDMA, GSTO1, GSTP1, H2BC13, HADH, HARS1, HIBADH, HLA-DRA, HMGB1, HNRNPA1, HNRNPM, HP1BP3, HSD17B4, HSP90B1, HSPA5, HSPB1, HTRA1, IGSF21, IQSEC2, KARS1, KIAA0513, KIF2A, LAMTOR1, LARP1, LARS1, LCP1, LIN7B, LIN7C, LONP1, LRP1, LRPPRC, LSAMP, MAG, MAP1A, MAP1B, MAP2, MAP6, MAPK8IP3, MAPRE3, MBP, MDK, MLF2, MPP2, MSN, MT-CO2, MTHFD1, NCCRP1, NCS1, NCSTN, NDP, NDUFA12, NDUFA2, NDUFB4, NEDD4L, NEFM, NELL2, NES, NIPSNAP3A, NPTX1, NQO1, NRXN1, NRXN2, NSFL1C, NTN1, OGT, OLFML3, OSBPL1A, OTUB1, PABPN1, PADI2, PBXIP1, PCBP1, PCK2, PCLO, PFDN2, PFKM, PHB2, PKM, PKP1, PLD3, PLXNA4, PLXNB2, PPAT, PPFIA2, PPP3R1, PRKAR1B, PRKAR2A, PRNP, PRRT3, PRXL2A, PSMB2, PSMD3, PSPC1, PTGDS, PTGES2, PTK2B, PTPN11, PTPRS, RAB14, RAB2A, RAB5B, RAB7A, RAP1GDS1, RDH14, RIMS1, ROCK2, RPH3A, RPL13, RPL15, RPL4, RPL6, RPL8, RPLP2, RPS14, RRAGC, RTN4, RUNDC3A, S100A1, S100A13, SAR1A, SCARB2, SDC4, SEPTIN2, SERPINA3, SERPINE2, SFXN3, SH3BGRL2, SH3GL3, SLC12A2, SLC12A5, SLC1A4, SLC25A12, SLC25A4, SLC2A13, SLC4A4, SLC9A6, SMOC1, SMPD3, SNAP25, SNCB, SND1, SNPH, SOD1, SOD2, SOD3, SORD, SPARCL1, SPOCK2, SPON1, SPTBN2, SRCIN1, STIP1, STOM, STX12, STX8, STXBP5, SYN1, SYNGAP1, SYNJ1, SYNPO, TCP1, TFAM, TGM3, TKT, TMEFF2, TOM1, TOMM20, TOMM34, TOMM70, TPP1, TRIM2, TUBB2A, TXNDC5, TXNRD1, VAMP7, VIM, VPS18, VPS45, VTA1, WARS1, WASL, WDR13, YARS1
Column: 13073_2023_1206_MOESM3_ESM.xlsx-Supplementary_Excel_File_5d-Supplementary_Excel_File_5d_Proteins_with_significant_abundance_changes_AD_vs_control_from_Drummond_et_al_2022

Paper: PMC10357615
